Paper: PMC3836776 (part 3 of 16)
Source: Rummagene, which extracts columns of genes from supplementary tables. Genes are given as human symbols even where the study used another organism, and not in the table's order.

Column: pone.0079886.s007.xlsx-Upregulated_miRNAs-Unnamed_40
Caption: **Data S7**  List of predicted targets of differentially regulated miRNAs using miRecords and Targetscan software. (XLSX)  Click here for additional data file
Genes (73): ACVR2B, ARMC8, ARX, BACE1, BAGE3, BAZ1B, BTRC, CACNB1, CACNG3, CAPZA2, CCBE1, CHFR, CIPC, CLIP4, CLOCK, CNOT6, COPS7B, CUEDC2, DCX, EIF4E2, ENTREP2, EPHA4, ERRFI1, ETV1, FGFR1, GAN, GPR137B, GPSM1, HIVEP1, HMGB3, INPP5A, KDM6B, LMX1A, LSM14A, MAT2A, MEX3B, MYO1C, NCSTN, NPTX1, NPTX2, PCDHA12, PCF11, PGPEP1, PLXND1, PPP1R2, PRRC2C, PURB, QRICH1, REEP1, REX1BD, RNF19A, RSBN1, RWDD3, SCYL3, SKIDA1, SLC17A9, SMUG1, SNX16, SNX30, SOS1, SRSF1, STK35, SYBU, TMEM127, TMEM86A, TTC28, UBE2B, UBE2W, UBR5, USP25, WAC, ZBTB7A, ZNF141

Column: pone.0079886.s007.xlsx-Upregulated_miRNAs-Unnamed_41
Caption: **Data S7**  List of predicted targets of differentially regulated miRNAs using miRecords and Targetscan software. (XLSX)  Click here for additional data file
Genes (76): AMMECR1, APBA1, BAGE4, BMPR2, C1GALT1, CALM3, CAMK2N1, CAP1, CBL, CC2D1B, CCDC28A, CD79A, CMPK1, CNTNAP1, COL12A1, CPLX3, CRY2, CTDSPL, DDX3X, DOCK7, EHD2, EIF5, ELMO1, ETNK1, FBXL16, GDA, GLUD1, GNPDA2, HEBP1, HMGN2, IER5L, IKZF4, IL33, INO80, IRF2BPL, KLHL28, LATS2, LGR4, MARK1, MTPN, MYT1L, NDUFAF6, NIPA1, NPAS4, NR4A3, ONECUT2, PCDH17, PCDHA13, PCGF3, PHF13, PPARD, PRKACB, PRR16, RARA, RPS6KB1, RUNX1T1, SCUBE3, SEPHS1, SH3RF1, SIPA1L2, SLC25A27, SLF2, SLMAP, SNX16, SPAST, SPTBN1, SSH2, STK40, SYBU, TMEM121B, TP53INP1, TRIM33, TXNL1, UHRF2, WDR55, ZNF468

Column: pone.0079886.s007.xlsx-Upregulated_miRNAs-Unnamed_42
Caption: **Data S7**  List of predicted targets of differentially regulated miRNAs using miRecords and Targetscan software. (XLSX)  Click here for additional data file
Genes (80): AGO4, AHI1, AP1AR, ARL3, ARPC5, BAGE5, BMPR2, BNC2, CAPRIN1, CBLL1, CDC37L1, CDH24, CELF3, CEP41, CPEB3, CREB5, DDX3X, DENND5A, DENND6A, DICER1, DMD, EBAG9, EEIG1, EPHB3, FBXL14, FSTL4, GABBR2, GARIN6, GIGYF2, GRHL2, GTF2IRD1, GXYLT1, HAND1, HAS2, HBEGF, HIVEP2, HNRNPK, INO80, JAZF1, KDM6A, KLF13, LCORL, LIMA1, MB21D2, MED18, MYB, NEUROG1, NRARP, NRP1, NSMCE4A, OSGIN2, PAPPA, PCDHA2, PDLIM2, PDZD4, PPARGC1A, PPP2R5C, PSME3, PTPRG, PURB, RAP2B, RASA1, RYR2, SCN3B, SERP1, SEZ6L2, SGCD, SHC3, SIPA1L2, SLC4A4, TEAD1, TFPI, TGM3, TSLIG3A, USP32, USP38, VEZF1, VIRMA, YTHDF1, ZNF398

Column: pone.0079886.s007.xlsx-Upregulated_miRNAs-Unnamed_43
Caption: **Data S7**  List of predicted targets of differentially regulated miRNAs using miRecords and Targetscan software. (XLSX)  Click here for additional data file
Genes (80): AFAP1, ARID4B, ARL8B, ATP2A2, BCOR, BLTP3A, BORA, CAMK2N1, CASZ1, CBX1, CD164, CDK6, CDKN1B, CDYL, CHRAC1, CIT, CLHC1, CLOCK, CRIM1, CSK, CSNK1G2, DERL1, DIO3, DORIP1, DYNLL2, EIF3A, ELAPOR1, EPB41L1, EPC2, F11R, FAM131B, FGFR2, FJX1, FNBP1L, GPR3, HIC2, HNRNPC, HNRNPU, HOXA3, HOXC10, IGSF6, LYRM2, MAK, MGA, NAA15, NAA25, NF1, NKIRAS2, NRXN1, NUAK1, PAXIP1, PBX3, PCDHA3, PHF21A, PNOC, PPP1R12B, PRP4K, PRRC2A, RAB10, RAB6A, RALA, RBM4, RBM47, ROBO2, RUNX1T1, SCNN1A, SLC36A1, SLC39A5, SLC6A14, SLC71A1, SMIM3, SSH2, TCEAL5, TGFBR1, TMEM132E, TMEM150A, UBR5, WDFY3, ZC4H2, ZCCHC2

Column: pone.0079886.s007.xlsx-Upregulated_miRNAs-Unnamed_44
Caption: **Data S7**  List of predicted targets of differentially regulated miRNAs using miRecords and Targetscan software. (XLSX)  Click here for additional data file
Genes (81): ABHD4, AKAP5, AMER1, ARMCX3, ATAD2, ATL2, BCL2, CALB1, CBFB, CCDC120, CEBPG, CLIP2, CRIM1, CRK, CUL3, CXorf66, DNAJB2, DOCK4, DPP4, ESR1, FLI1, FNDC3B, GRIN2B, GRK2, HMGXB4, HOXA3, HOXD1, JAZF1, KATNBL1, KSR2, LHFPL2, LUZP1, MAP3K2, MAP9, MSI1, MYCN, MYRIP, NEFL, NMUR2, NSG1, OGT, PCDH17, PCDHA4, PDE7B, PDZD2, PHF3, PHYHIPL, PLPP1, PLPPR2, POU4F2, PPP1R15B, PTBP2, QTMAN, RAB18, RAB3GAP1, RANBP10, RASSF6, REEP5, RTF1, RUNX1T1, SEL1L, SLC19A1, SLC4A4, SMAP1, SMIM3, STN1, SYT7, TENT4A, TENT5A, TMEM121B, TMEM266, TMEM50B, TP53INP2, TSPAN3, UBTF, VPS4B, WIPF1, WRNIP1, ZBTB8A, ZNF644, ZNF800

Column: pone.0079886.s007.xlsx-Upregulated_miRNAs-Unnamed_45
Caption: **Data S7**  List of predicted targets of differentially regulated miRNAs using miRecords and Targetscan software. (XLSX)  Click here for additional data file
Genes (80): ABCC5, ARRDC3, BCL7A, BCL9L, BNC2, BRD2, BSN, CAB39, CALCR, CAMTA1, CDAN1, CDIN1, CDK19, CELSR2, CLTC, CNTN4, CPEB2, CRELD1, CRY2, CSK, CXCR5, DCBLD2, DOLPP1, EIF3A, EIF4H, ELAVL2, ERG, FNDC3A, FRMPD4, GLIS3, GYS1, HMGB3, HNRNPD, HOOK3, INHBC, JADE1, KBTBD4, KCNJ9, KLHL3, KPNB1, LRP2BP, MEIS2, NCEH1, NFAT5, NR4A2, OSBPL7, OTUD4, PANX2, PCDH19, PCDHA5, PEX5L, PKNOX1, POU4F1, PRKACA, PRKACB, PROCR, RCAN2, RCN1, RTL9, RUNX1T1, SELENOI, SH3TC2, SHB, SLC17A6, SLC25A34, SLC31A1, SPTB, STK39, TFAP4, TSHZ3, TTC19, TYW5, VANGL2, VEGFD, WDR26, WNK3, ZBTB41, ZEB2, ZFP36L1, ZFYVE26

Column: pone.0079886.s007.xlsx-Upregulated_miRNAs-Unnamed_46
Caption: **Data S7**  List of predicted targets of differentially regulated miRNAs using miRecords and Targetscan software. (XLSX)  Click here for additional data file
Genes (76): AFTPH, ANKFY1, ARHGAP5, ARSJ, C21orf91, CALR, CELF6, CHD9, CHIC1, CHST11, CLDN12, CTNND2, DCLK1, DDHD1, DHDDS, E2F3, EFNB1, ENTPD6, ETF1, FA2H, FGF1, FLRT2, GABRB3, GALNT1, GIGYF1, GNB5, GPRC5B, GTF2I, HAS2, HEYL, HOOK3, KDM6B, LRIG2, MAP2, MARF1, MEIS2, MEX3C, MNT, NAA15, NAP1L5, NEDD4, NRK, PBX3, PCDH10, PCDHA6, PDE4D, PHTF2, PLEKHB2, PLEKHM1, PLPP1, PPP1R15B, PRKACG, PRR16, RAB1B, RAPSN, RSBN1, RSBN1L, SEC24C, SELENOT, SHROOM3, SMG7, SRSF10, SWT1, TENT5C, THBS3, TMEM260, TMEM87A, TNPO2, UBE2Q1, UBQLNL, USP38, VCPIP1, YWHAZ, ZBTB18, ZBTB9, ZMYM2

Column: pone.0079886.s007.xlsx-Upregulated_miRNAs-Unnamed_47
Caption: **Data S7**  List of predicted targets of differentially regulated miRNAs using miRecords and Targetscan software. (XLSX)  Click here for additional data file
Genes (79): ABCB9, ABITRAM, AGO1, ARK2C, ARNT, BCL6B, BTG1, CALU, CAMK2A, CASP3, CBLL2, CELF2, CHD9, CHST11, CNOT6, COL2A1, COMMD10, CPEB2, CPSF2, CRK, CTDSPL2, DCUN1D4, DDX5, DMD, DOLPP1, DPY19L3, E2F1, EHMT1, ELOVL6, EOGT, EPHA8, ETV1, FRMD4A, FTH1, GFPT1, GK, GNAZ, GNB1, HSP90AA1, IGF1R, IP6K2, JAZF1, KCNH8, NCOA3, NDFIP1, NELL2, NSG2, PCDHA7, PEAK1, PER1, PHF20L1, PKNOX2, PLCB4, PRDM13, PRX, PTEN, PXYLP1, RALBP1, RBM44, RBMXL1, RTL5, SATB1, SCD, SCOC, SCYL3, SLC36A1, SLITRK1, SPRED1, SPSB4, STRA6, TCF12, TEDDM1, TLN1, TSG101, TTBK1, UBL3, USP6, ZDHHC17, ZFP36L1

Column: pone.0079886.s007.xlsx-Upregulated_miRNAs-Unnamed_48
Caption: **Data S7**  List of predicted targets of differentially regulated miRNAs using miRecords and Targetscan software. (XLSX)  Click here for additional data file
Genes (80): ACIN1, ADAMTS6, AMER1, ARNT, ATG5, BAZ2B, BCL11A, BCL11B, BPTF, BTG2, CACFD1, CACNB3, CDC34, CDIN1, CEMIP2, CLOCK, CNNM4, CUL5, DAZAP1, DENND5B, DEPDC1, DERL2, DICER1, EEIG1, EGLN2, EIF1, EP300, ETV1, FAM20B, FAM53C, GLRX3, GOLGA1, GOLT1B, GPD1, GPR85, GRID1, HNRNPM, HOXA1, HOXA9, INO80, IPO11, JADE3, KCNK10, KCNMA1, MAP3K8, MMD, MOAP1, NEBL, NRAS, OTUD5, P2RY14, PCDHA8, PHTF2, PRICKLE2, PRKAA1, PURB, RAB3B, RAP1B, RAP2C, RBBP6, RLIM, RNF217, RSBN1, SCN2A, SF3A1, SON, SORCS1, SOX5, SPSB4, STX3, TCF12, TGIF1, TRIM62, TSC1, TXNIP, UBALD1, UBXN10, URM1, VEGFA, ZBTB18

Column: pone.0079886.s007.xlsx-Upregulated_miRNAs-Unnamed_49
Caption: **Data S7**  List of predicted targets of differentially regulated miRNAs using miRecords and Targetscan software. (XLSX)  Click here for additional data file
Genes (79): ACSL4, ADAMTS9, ADCY6, AGBL5, AGO4, AHI1, AOX1, CALD1, CHKB, CLASRP, CNOT2, COBLL1, COPS7B, CTDSPL, CYP19A1, DENND6A, DESI1, DICER1, DLGAP2, EDA, EPM2AIP1, ETV1, FGF9, FIZ1, FLNB, FOXP1, GAN, GCNT4, GID4, GLRA2, GPR137, H3-3B, HBEGF, HIPK1, HOXA10, IP6K3, IRF4, ISL2, KLHL15, KMT5B, MTFR1L, MTSS1, MYO5B, NSG2, OLFM1, PALM2AKAP2, PBX3, PCDH9, PCDHAC1, PHYHIP, PLPPR2, PPP2R5E, PPP4R4, QKI, RAB6A, RALGDS, RNF38, RPS6KA3, SFPQ, SLC1A2, SLC25A31, SLC4A4, SMARCA2, SRCAP, ST8SIA1, ST8SIA3, STMN1, SZRD1, TBC1D22B, TBL1XR1, TCF12, TGOLN2, TRIM3, TRIM33, UTP25, VSTM2L, ZBTB10, ZC3H12B, ZFYVE16

Column: pone.0079886.s007.xlsx-Upregulated_miRNAs-Unnamed_50
Caption: **Data S7**  List of predicted targets of differentially regulated miRNAs using miRecords and Targetscan software. (XLSX)  Click here for additional data file
Genes (78): ABCC5, ADO, AFF4, ALPK3, ANKRD13C, ASPN, BCL11A, BMPR2, BNC2, BRPF3, BSDC1, CAP1, CNOT6L, COL3A1, CPEB3, DACT3, DCUN1D5, DDA1, DLG4, DMTF1, DYNC1LI2, ELL2, EPHB3, EPN2, FAM219A, FRMD6, FURIN, GCC2, GDI2, GFI1B, GGNBP2, GID4, GOLT1B, GPD1, GRIN2A, HECTD2, HNRNPAB, HOXD4, IL27, ITPR1, KHDRBS1, KLHL3, LCOR, LUZP2, NAA15, NLK, OSBPL11, PALM2AKAP2, PCDHAC2, PICALM, PIKFYVE, POGZ, PRRG3, PSD3, PURB, RAB6B, RAB6C, RAP2C, RAPGEF4, RHOQ, SAMD8, SEMA4G, SHROOM4, SIGMAR1, SLC17A6, SNCA, SNX16, STAG2, SZRD1, TAOK3, THRB, TM9SF3, TOP1, TRIM3, TXNIP, UBTD2, ZFP91, ZNF655

Column: pone.0079886.s007.xlsx-Upregulated_miRNAs-Unnamed_51
Caption: **Data S7**  List of predicted targets of differentially regulated miRNAs using miRecords and Targetscan software. (XLSX)  Click here for additional data file
Genes (80): ABCB7, ADISSP, ANKRD23, ANKS1B, APPL2, ARF3, ASB7, ASTN1, CAPRIN1, CASP3, CCND3, CD28, CHST9, CPEB3, CSNK1G2, CUL4A, DDX20, DLL1, DPY19L3, DPYSL2, FBXO22, FBXO33, FRY, FXR1, GAL3ST3, GLT8D1, GNAI2, GRAMD1A, GRIA4, HIC2, HNRNPL, HOXC8, HOXD1, HPCAL4, ING5, INSM1, IRF2BPL, KIF23, KLF13, LAMC1, LAMC2, LENG1, NAV3, NCOA3, NMNAT2, NMT2, NRF1, NTN4, OLA1, PALM2AKAP2, PATJ, PEX5L, PHAF1, POLDIP2, PTPRD, PTPRT, RAD23B, RANBP10, RAPH1, RESF1, ROCK2, RSPO2, SHANK2, SMIM43, SPRY2, SPTBN4, STIM1, STIP1, TADA1, TBX18, TENT5C, THSD7A, TMC5, TRIM46, TUSC2, UBOX5, USP15, VCF1, ZBTB18, ZZZ3

Column: pone.0079886.s007.xlsx-Upregulated_miRNAs-Unnamed_52
Caption: **Data S7**  List of predicted targets of differentially regulated miRNAs using miRecords and Targetscan software. (XLSX)  Click here for additional data file
Genes (77): AGFG1, ANAPC13, ANO4, APH1B, ARFGEF1, ARHGDIA, ATP10A, B4GALNT1, BCL6, CAPN6, CAPZA2, CASP2, CCDC141, CEMIP2, CENPB, CIPC, COL1A1, CPEB4, DCUN1D4, DDX6, DPYSL5, DRD1, DTD1, FAM221B, FHL3, FLRT3, FOXJ3, GALNT7, GPR137B, GRINA, HIVEP1, HMGXB4, HNRNPF, IDH1, IGF1R, INSM1, KDM5C, LASP1, LCOR, LIN28B, LIN7C, LRRC51, MED29, MYCBP2, MYCN, NRK, NRXN1, NSG1, PALLD, PAX8, PBX2, PBX3, PCDH18, PCDHA1, PICALM, PLXNA2, PRR3, RASL12, REV1, RNF19A, RNF43, RPS6KA5, RUNX1T1, SCARB2, SIRT1, SPTBN1, TANC2, TRIM2, UBE2D1, USP3, XPO4, ZBTB20, ZC3H12B, ZNF367, ZNF444, ZNF609, ZNF654

Column: pone.0079886.s007.xlsx-Upregulated_miRNAs-Unnamed_53
Caption: **Data S7**  List of predicted targets of differentially regulated miRNAs using miRecords and Targetscan software. (XLSX)  Click here for additional data file
Genes (79): AGAP3, AGFG1, AHCYL2, ANK2, APOBEC3F, ARID2, BCL11A, BRSK1, C1orf21, CBFA2T3, CDK17, CEBPA, CFL2, CHFR, CLIP3, COIL, DCBLD2, DLG5, DSEL, DTNA, DUSP2, DYRK1A, EML4, EN2, ERBB4, ETV6, EXOSC2, FAM120C, FNDC4, GDF6, GIT1, GRAMD2A, HMGB1, HNRNPR, HSPD1, INTS6, IQSEC2, ITGA9, JDP2, JMJD1C, KCNMB2, LIN7C, LUZP1, MDGA1, NEK4, NEUROG1, NFASC, NR4A2, NRK, PBX3, PGM2L1, PHC2, PITX2, PLPPR4, PPP1R15B, PURB, RAB11FIP4, RAPGEF4, RAVER1, RHOV, RSBN1L, SENP1, SLC39A14, SLC46A3, SMAD3, SMARCA5, SMIM29, SRF, SSH2, STAG2, SYNE1, SYPL2, TCF12, TEAD3, USP49, WASF2, ZFAND1, ZFYVE26, ZIC1

Column: pone.0079886.s007.xlsx-Upregulated_miRNAs-Unnamed_54
Caption: **Data S7**  List of predicted targets of differentially regulated miRNAs using miRecords and Targetscan software. (XLSX)  Click here for additional data file
Genes (78): ABCA1, AMER1, AP1G1, ARHGEF7, ARL4C, ARL5A, ARRDC3, ATOH8, BCL2L2, BEGAIN, BRWD3, BZW2, CASP7, CCDC178, CEMIP2, CEP120, CLDND2, CNOT6, DCLK1, DCX, DOCK9, DYNC1I1, DYNC1LI2, DYRK2, EEA1, EOMES, FBXO21, FLVCR1, HOXA1, IQCK, JOSD1, KBTBD12, KBTBD2, KIF3A, LCA5, LHFPL6, LRIG2, LRRTM2, LSM14A, MAP3K9, MED14, MEX3C, MLEC, MOB1B, MTURN, NEUROG1, PCDHA13, PDK2, PEAR1, PGRMC1, POGZ, PPP1R16B, PPP2R5C, PSME3IP1, PTPN12, RAC1, RAD23A, RASAL2, RNF31, RYBP, SGCD, SLC10A4, SLC23A2, SLC35E3, SMG1, SNX22, SPAST, STRBP, TCEANC2, TEX261, TGIF2, TNFRSF11B, TNPO1, UBE4B, YY1, ZCCHC3, ZMYM2, ZNF275

Column: pone.0079886.s007.xlsx-Upregulated_miRNAs-Unnamed_55
Caption: **Data S7**  List of predicted targets of differentially regulated miRNAs using miRecords and Targetscan software. (XLSX)  Click here for additional data file
Genes (77): ADAM19, AREL1, ARFGEF1, ARL4C, ARRDC3, ARX, ATG2B, BECN1, BEND6, BTBD3, BTRC, CAMKV, CAMSAP1, CCDC149, CCND2, CD164, CD28, CNOT3, CYP19A1, CYRIA, DCP1A, DCUN1D4, DYNC1LI2, EEA1, EEF1D, EFNB1, ELK3, EML5, EPB41, ETS1, FCHSD1, FGFR1, GGCX, GNB5, GOLT1B, GPX1, HOXB6, KCNH8, KCNIP1, KIAA1549L, KLF12, KLF13, KLHL2, KPNA3, LRIG2, MAP4K3, MARVELD2, MED14, MTUS2, NEU3, NIN, NLK, OTX2, PDLIM5, PLA2G15, PLOD3, PSMF1, RAB5IF, RICTOR, RNF38, SCN1A, SEMA6D, SESTD1, SH2B3, SIX3, SRRM4, STK40, STX16, SYPL1, SYT7, TIMCC, TNRC6A, TOX3, TRERF1, VAT1, ZBTB35, ZFX

Column: pone.0079886.s007.xlsx-Upregulated_miRNAs-Unnamed_56
Caption: **Data S7**  List of predicted targets of differentially regulated miRNAs using miRecords and Targetscan software. (XLSX)  Click here for additional data file
Genes (76): AKIRIN1, AMOTL2, ASCL4, ATOH7, ATXN1, BACH2, BLCAP, BMPR2, BTBD3, C12orf43, CAPZA2, CCNJ, CDC25A, CDKN2AIP, CEP350, CEP95, COMT, CORO2B, CRY2, DICER1, DTX4, EGLN3, EGR3, ELF2, EPHB1, FAM167A, FAM168A, FNDC3B, HMGB3, HOXC8, IGF2BP1, KLF12, KSR2, LIN28B, LMBR1L, LRP12, LUC7L3, MAP2K3, MAP3K2, MARCKSL1, MCFD2, MYLK4, NBEA, NFAT5, NRP2, PCDHA2, PDPR, PITPNA, PNRC1, PPFIA2, PURB, QTMAN, RHOC, RPS6KA3, SATB2, SCN2A, SEMA6D, SIX4, SNAI1, SORCS1, SP2, STRADB, TBPL1, TLCD4, TNRC6A, TSPAN3, TYW3, UBE2D3, VOPP1, WDFY3, WNT4, XPR1, YWHAZ, ZIC3, ZNF263, ZNF280C

Column: pone.0079886.s007.xlsx-Upregulated_miRNAs-Unnamed_57
Caption: **Data S7**  List of predicted targets of differentially regulated miRNAs using miRecords and Targetscan software. (XLSX)  Click here for additional data file
Genes (75): ABCG8, ABI3BP, AEBP2, AGO1, AHCYL2, AMER1, ARB2A, ARID4B, ATP5MC3, BACE1, BLID, BNC2, CCM2L, CCR7, CFL2, CSNK1A1, DEDD, DICER1, DIXDC1, DMBX1, DTL, E2F8, EDA, ERG, ETS1, FBXW7, FOXK1, GDF6, GLCE, GRB7, HELZ, HOMER1, INPP5E, KANK1, KIAA1191, LMNA, LRP1, LRP1B, MAP3K2, MAP3K9, MBOAT2, MEGF11, METAP1D, NBL1, NFAT5, PCDHA3, PLAU, PLXNA2, RBM39, SCN3A, SEMA6D, SLC8A1, SMAD7, SNX27, SOWAHA, SP1, SRSF2, SUMO1, SYT14, TCEANC2, TLK1, TMED2, TMEM263, TMEM87A, TMOD1, TRAK2, TRAPPC10, TRIM3, UNC13C, VAMP3, YBX2, ZBTB5, ZC3H12A, ZNF410, ZNF516

Column: pone.0079886.s007.xlsx-Upregulated_miRNAs-Unnamed_58
Caption: **Data S7**  List of predicted targets of differentially regulated miRNAs using miRecords and Targetscan software. (XLSX)  Click here for additional data file
Genes (77): ABCB9, ADGRL2, ADIPOR2, ADNP, API5, ARHGAP17, BAG4, BAZ2A, BTG1, CASR, CASZ1, CD200R1, CHD7, CHST3, CLIP4, COL1A2, CSNK1A1L, CTSC, CYP19A1, DLL1, DMD, EDA, EIF4H, ELL, ETS1, EXOC8, EYA1, FLRT2, GABBR2, GLUD1, GNB5, HIC2, KCNH5, KCNT2, KLF13, LRFN2, LRP2BP, LRRC59, MAP3K3, MBNL1, MCTP2, MED12, MMD, MORF4L1, NAA25, NCAM1, NCOA1, NECAP1, NLGN2, NSD3, OSBPL8, PAX4, PCDHA12, PGM1, PLCB4, PLPPR4, POGZ, R3HDM4, RAB15, RFX4, SCAMP1, SCN5A, SHC1, SMARCD1, SOBP, SOCS4, SON, SRCIN1, TCEANC2, TMEM184B, TMEM248, TRIM13, UBTD2, USP15, ZNF462, ZNF503, ZXDB

Column: pone.0079886.s007.xlsx-Upregulated_miRNAs-Unnamed_59
Caption: **Data S7**  List of predicted targets of differentially regulated miRNAs using miRecords and Targetscan software. (XLSX)  Click here for additional data file
Genes (77): ABCB9, AGO1, AGPAT1, ANKHD1, ANKIB1, BAZ2B, BCL11B, BTG3, CACNG2, CADM4, CCAR2, CLASP1, CLOCK, CNP, COL7A1, CREB5, CSPG4, CUL5, DHX57, DNAJC8, DPP10, DRD1, ENPP5, ESS2, ETV6, FAM221B, FBXO42, GOLT1B, GRIN3A, HSPB6, IGF2BP1, IL6ST, ILRUN, INA, ING5, KCNA6, KCTD6, KIF21B, KMT2A, KSR1, LEF1, LRRC15, LSM1, MAP2K1, MAP3K14, MAVS, MBNL2, MICU3, MTAP, MYCN, NCAM1, NCOA3, NLGN2, NLK, NSMF, PABIR1, PCDHA4, PFN1, PLPP6, PPM1F, PRKACA, RAP1A, RBL2, ROBO1, RPUSD3, SEC24C, SH3BGRL2, SHISA5, SPRY2, SPRY4, STXBP3, THAP11, USP12, VAT1, ZC3H6, ZCCHC3, ZMYND11

Column: pone.0079886.s007.xlsx-Upregulated_miRNAs-Unnamed_60
Caption: **Data S7**  List of predicted targets of differentially regulated miRNAs using miRecords and Targetscan software. (XLSX)  Click here for additional data file
Genes (78): AGO4, ALS2, ARL4C, ATP6V0A1, BAG1, BICRAL, CAMKK2, CDC25A, CLSPN, CLTC, CNBP, CPEB4, CREB5, CTBP1, DBF4B, DMBX1, DSEL, E2F7, EID1, ELAVL2, ELK3, EPB41, EPHA5, ERBB4, EXOC5, FERMT2, FGD1, FHL1, FLT4, GDF6, HOXB3, IGDCC4, KLF10, KLF12, LPGAT1, LRRC7, LYSMD1, MAP2K4, MAPK1, MAPK10, MET, MFAP3, MTHFR, MXD4, MYLK2, NAV2, NDEL1, NEBL, NEFM, NLK, NPTX2, PCDHA5, PIEZO2, PIP5K1A, PKIA, RABL3, RCC2, RNASE11, RSPO2, SGK1, SLC1A2, SOHLH2, SOWAHA, SPTLC2, SSX2IP, STX12, TACC1, THOC5, TRA2B, TRIM2, TRPC4AP, TUT4, TXNIP, UBE3D, USP3, ZBTB47, ZDHHC18, ZNF420

Column: pone.0079886.s007.xlsx-Upregulated_miRNAs-Unnamed_61
Caption: **Data S7**  List of predicted targets of differentially regulated miRNAs using miRecords and Targetscan software. (XLSX)  Click here for additional data file
Genes (77): ACVR1, AGAP3, ANKRD27, APPBP2, ARHGAP19, ARID1A, BACH2, BCL6, BCORL1, BDNF, BTG3, CAB39, CELF2, CHTF8, CLDN12, COL3A1, COPS7B, CTDSPL, DLG3, DNAJA2, DYNC1LI2, EIF4B, EREG, FAM117B, FAM135A, FAM53C, FMR1, G3BP2, GFPT2, GIT1, HERPUD2, HIC2, HSPA13, IGFBP5, KPNA1, KREMEN1, LEPROTL1, LRP4, MAFG, MAPK10, MARK2, MLLT3, MYH10, NAP1L5, NCOA1, NEFH, NPR3, NR4A3, NUP153, OPCML, OSMR, PAFAH1B2, PCDHA3, PCDHA6, PCF11, POM121, PPM1L, PPP1R16B, RASSF1, SCN2B, SDHC, SNX25, SOX10, SYNGAP1, TAOK1, TDRD7, TENT5C, TGOLN2, TMED7, TOPORS, TTC14, USP9X, UTY, YWHAQ, YWHAZ, ZNF217, ZSCAN22

Column: pone.0079886.s007.xlsx-Upregulated_miRNAs-Unnamed_62
Caption: **Data S7**  List of predicted targets of differentially regulated miRNAs using miRecords and Targetscan software. (XLSX)  Click here for additional data file
Genes (75): ADAMTS5, ANTXR2, AQP4, ARFGEF1, ARNT, BEGAIN, BTG2, BTN2A1, BZW2, CCL22, CD164L2, CDAN1, CDC34, CNOT6, COL23A1, COL2A1, DACH1, DGKZ, EBF3, EDA, EIF5, EOGT, ETV1, FECH, FNDC3A, FRMD7, FRMPD4, GDF6, GYPB, H3-3B, HOXC8, HOXD13, IVNS1ABP, LCOR, LPCAT1, MAP3K2, MED22, MEIS2, MLLT6, NCAM1, NCOA1, NECAB1, NLGN2, NR2F2, NR4A3, OLFM3, PAN3, PLCXD3, PPIP5K2, RABGAP1, RAPH1, RIN2, RNF7, SACS, SIX3, SLC46A1, SMAD7, SNX21, SP2, STYX, SV2A, TAOK1, TBL1X, TLE4, TLX3, TMPRSS11B, TNFRSF19, UBQLN2, USF3, YPEL2, ZBTB18, ZBTB41, ZC3H11A, ZFYVE26, ZNF287

Column: pone.0079886.s007.xlsx-Upregulated_miRNAs-Unnamed_63
Caption: **Data S7**  List of predicted targets of differentially regulated miRNAs using miRecords and Targetscan software. (XLSX)  Click here for additional data file
Genes (76): ABHD2, ACTG1, ATAD2, ATG4A, ATP2B2, AUP1, BCAT2, CAMKK2, CAMTA1, CCDC136, CCDC178, CDH22, CHST1, CNGB3, CNOT6L, COL14A1, COL1A1, COL4A4, COMMD3, DLG4, DMXL2, EDA, EEF2K, EIF5, F3, FAM167A, FBXO36, FOXP1, FREM2, GATA2, GFPT1, GNB5, GPATCH8, HS2ST1, KCNB1, KDM5C, KMT2A, MACF1, MFAP4, MTF1, NAP1L5, NFASC, NHLH2, NLGN1, NRXN2, OPCML, OSBPL3, PDE6D, PFKFB4, PLCH1, PPP2R5E, PRPF38B, RAB10, RALBP1, RPUSD3, RRAS2, RTKN2, SLCO2A1, SMIM14, STC1, STXBP3, SYPL1, TBC1D1, TCF12, TEX2, TGOLN2, TNFAIP1, TOGARAM1, TOMM40, TSG101, TTC13, UBE2D3, UBOX5, USP37, WDR82, ZMYM4

Column: pone.0079886.s007.xlsx-Upregulated_miRNAs-Unnamed_64
Caption: **Data S7**  List of predicted targets of differentially regulated miRNAs using miRecords and Targetscan software. (XLSX)  Click here for additional data file
Genes (74): AFF1, AGO1, ARPC5, ATXN1, B3GALNT1, BBS9, CDV3, COL1A1, CORO1C, CRHR1, CSNK1G1, DESI2, DHX57, DNER, DOCK8, DOK4, DTX2, DYRK1B, EEIG1, EPHA10, EPHA7, EPHB1, GADD45A, GLIS3, GPR137, GPR55, GRIK3, HAND1, ID4, IGF1, INO80, JUND, KANK1, KMT2A, LIN54, LMO3, LRIG1, LUZP1, MAP3K2, MIDN, MRPS25, MTMR14, NKTR, NMT1, NPTX1, NUFIP2, OSBPL3, OXNAD1, PAF1, PAPOLG, PBX3, PDS5A, PFN1, PLAG1, PLEKHA6, PNN, RAPGEF4, SATB2, SEMA6D, SLC20A2, SMIM21, SNX30, SPAG17, STAU1, SYNGAP1, TAF5, TBP, TMEM169, TNRC6A, TOX, TRIM17, UVRAG, WDR37, ZCCHC14

Column: pone.0079886.s007.xlsx-Upregulated_miRNAs-Unnamed_65
Caption: **Data S7**  List of predicted targets of differentially regulated miRNAs using miRecords and Targetscan software. (XLSX)  Click here for additional data file
Genes (73): ACSL1, ADRB2, AGO4, AP4M1, APOB, BACC1, BNC2, CAPRIN1, CBFA2T3, CCSER2, CD47, CDC50A, CELF2, CLEC12B, CNOT2, CRISPLD1, DGKA, DGKI, DOCK3, E2F1, ERC2, ESRRG, FBXO33, FBXW11, GDF5, GLUD2, GPHN, GRIN2A, H3-3B, HTT, HYCC2, IGDCC4, MIA3, MKRN1, MTDH, MTUS1, NDST2, NR4A2, NRIP1, NRXN1, NT5M, NTRK2, ONECUT2, PACS1, PALM2AKAP2, PCDHA1, PCDHA4, PCDHAC2, PDCD10, PLEKHA1, PLEKHG5, PPIF, PPM1M, PPP2R5C, PPP6C, RAB8B, RIOX2, RPS6KA6, RPUSD3, RSBN1, SENP1, SIM2, SLC6A8, SNRPA, SNX30, SYNJ1, SYT1, TAB3, TFE3, TMEM121B, TRPM1, USP3, ZNF385B

Column: pone.0079886.s007.xlsx-Upregulated_miRNAs-Unnamed_66
Caption: **Data S7**  List of predicted targets of differentially regulated miRNAs using miRecords and Targetscan software. (XLSX)  Click here for additional data file
Genes (74): ADGRB1, ADRB2, ALG11, ANKFY1, ANKRD13B, ATP2A2, AWAT2, B4GALT5, BAMBI, CALM3, CAMTA1, CELF4, CEP164, CEP20, CNOT7, CPEB2, CSNK2A1, DDX54, DENND6A, DLX5, DNMT1, EFNA3, EIF4B, ELAVL3, ELN, EPC2, ETNK1, FA2H, FAXC, FOXP4, GALNT1, GCNT4, GPD1L, HDAC4, INSIG2, IQCH, ITGA9, KHDRBS2, MAGI2, MAPRE1, MIDEAS, MRFAP1, MSL2, NAV3, NCOA3, NELL2, NEUROG1, NHLH2, NOVA1, NPTN, NRK, OSR1, PAFAH1B2, PARP6, PCDHA10, PCDHAC1, PHF2, PIK3R1, POU3F1, PPP2R5C, PYGO2, RABL3, RAP2C, RASGEF1B, RBM39, RETREG2, RIMS3, SH3GL2, TFAP4, TRAF3, VAX1, ZDHHC5, ZNF148, ZNF579

Column: pone.0079886.s007.xlsx-Upregulated_miRNAs-Unnamed_67
Caption: **Data S7**  List of predicted targets of differentially regulated miRNAs using miRecords and Targetscan software. (XLSX)  Click here for additional data file
Genes (75): ADAMTS10, ADCY1, ALDOA, ARID4A, BAMBI, BORA, BRWD3, C2orf42, CAMK2G, CBFA2T3, CCDC28A, CD177, CD47, CERCAM, CHAC1, CHKB, CHTF8, CNTN4, COXFA4L2, DNAJC14, DNMT3A, DYNC1LI2, EGR3, EIF5, EPN1, FAM13C, FAM81A, FGF13, GID4, HECW2, HNRNPA1, IKZF2, INSIG1, KCNK2, KCNK3, KDM6B, KIF3B, LIN28B, LRRTM2, MAP1A, MAT2B, MNT, NEBL, NEUROD1, NFXL1, OTUD7B, PAPOLA, PCDH10, PCDH19, PCDHA12, PCDHA5, PEAR1, PPP6R3, PRKACA, PURA, RAB1B, RALGPS1, RBBP6, RNF157, SCML4, SDHAF2, SH3BP5, SLC7A1, SMAD2, SOCS6, TIA1, TIFA, TMC7, TMEM63B, TRIM63, TXNIP, UBE2N, USP10, USP9X, UTS2B

Column: pone.0079886.s007.xlsx-Upregulated_miRNAs-Unnamed_68
Caption: **Data S7**  List of predicted targets of differentially regulated miRNAs using miRecords and Targetscan software. (XLSX)  Click here for additional data file
Genes (69): ABHD13, ANKRD23, ANO3, ARHGEF12, ARK2C, BAMBI, BTBD10, C1GALT1, C6orf120, CASC3, CCL4, CDH22, CGNL1, COL1A1, DCBLD2, DCLRE1B, EBF1, EIF5, FAM234A, FAM53C, FBXO10, FZD10, GATA6, GCFC2, GLE1, HNRNPA2B1, KCNK5, KCNMA1, KCNN3, KHDRBS1, KLF13, KTN1, MAPRE1, MAT2B, MBNL1, MEAF6, MEF2D, MIA3, MLLT3, MMP16, MPI, MSL2, NHLH2, OSBPL11, OSBPL3, PBX3, PCDHA1, PCDHA13, PIK3IP1, PLOD3, PPP2R2A, PPP2R3A, PRP4K, PTEN, PUS7L, RAB11FIP5, RCOR1, RNF111, RNF44, SEC23IP, SNRNP40, TENT4B, TLCD3A, TNFSF11, TOPORS, TRAF1, UBE2W, VANGL2, YWHAQ

Column: pone.0079886.s007.xlsx-Upregulated_miRNAs-Unnamed_69
Caption: **Data S7**  List of predicted targets of differentially regulated miRNAs using miRecords and Targetscan software. (XLSX)  Click here for additional data file
Genes (71): ABCC1, AGO4, ALG10B, ARHGDIA, ATG16L1, BHLHE22, BHLHE40, BTG2, CALML4, CAMTA1, CEP350, CHD4, CLTC, CNOT7, DENND2C, DLGAP4, DNAJC13, DNM1, EFNB1, ELMOD1, ENO2, EPB41L1, EPHA7, ESCO2, FAXC, FBXW11, FCHO2, FKBP8, FNDC3B, GAS2L1, GAS7, HDGF, HECTD2, HNRNPA3, JADE2, KCNT2, LSM14A, MAPRE1, MBD1, MGAT3, MRFAP1, NCOR2, NFE2, NKRF, PAPOLA, PCDHA10, PCDHA2, PFN2, PGF, PIAS3, PPFIA2, PPP1R12A, RAB2A, RAB34, RAD9B, RAI14, RIC1, RIMS4, RIOX2, RNF121, RNF38, RNF4, SERF2, SLC16A2, SLC25A24, SMAD7, SNX16, TIMP3, TNPO1, TNS4, ZNF516

Column: pone.0079886.s007.xlsx-Upregulated_miRNAs-Unnamed_70
Caption: **Data S7**  List of predicted targets of differentially regulated miRNAs using miRecords and Targetscan software. (XLSX)  Click here for additional data file
Genes (68): ABCA4, ABCC12, AGO1, AMBRA1, ANO1, APAF1, ARID2, C17orf58, CAMTA1, CASKIN1, CCND2, CDK6, CHD7, CHORDC1, CLIC4, CNNM4, COL3A1, DIP2C, DSEL, DYNC1LI2, ERC2, FAM13B, FAT2, FCHSD1, FGF9, FJX1, FNDC3B, GAS7, GPR158, GPR180, HNRNPUL1, KDM2A, LRRC7, MASTL, MB, MIEF2, MITF, MKRN1, NEDD4, NF1, NR2F2, NUFIP2, PCDHA12, PCDHA3, PLAG1, PLCB3, PPP1R16B, PRICKLE2, RASGEF1B, RASSF5, RBM19, RBM39, SCD5, SCN2A, SEMA4G, SH3BGRL2, SIX3, SLC22A23, SLC30A3, SSR3, TENT4B, TET3, TNRC6B, TSHZ3, VSNL1, VTI1A, ZNF207, ZNF512B

Column: pone.0079886.s007.xlsx-Upregulated_miRNAs-Unnamed_71
Caption: **Data S7**  List of predicted targets of differentially regulated miRNAs using miRecords and Targetscan software. (XLSX)  Click here for additional data file
Genes (72): ACVR1C, AEBP2, AFF3, ANKFY1, ANO1, ARHGAP20, ARNT, ASCL1, BACH1, CAB39, CBFA2T2, CBFB, CDC27, CEP41, CHD9, CLDN12, CPA4, DCAF7, DROSHA, EFNB1, EIF4E2, ENPP5, EPHA4, ETNK1, FBXW11, FERMT2, FNDC3B, GDPD5, GLUD1, GNA13, GPC3, HOXB6, HOXC10, IGF2BP2, KPNB1, LAD1, LURAP1L, MARVELD1, NAPRT, NAV3, NEUROG1, NFAT5, NLK, NNAT, NR2C2AP, NR5A2, NRCAM, PCDHA13, PCDHA4, PDS5A, PIP4P2, PKNOX1, PRKACG, PSME4, PTEN, RAB8B, RARB, ROBO1, RSPO3, RTTN, SETD2, SGMS2, SLC22A3, SLC9A6, SSX2IP, STK4, SUPT3H, THRB, TLN1, TMCC1, UBE4B, ZC3H15

Column: pone.0079886.s007.xlsx-Upregulated_miRNAs-Unnamed_72
Caption: **Data S7**  List of predicted targets of differentially regulated miRNAs using miRecords and Targetscan software. (XLSX)  Click here for additional data file
Genes (71): ABCG4, ADCYAP1R1, AGAP2, ATP6V1G3, CBFB, CD164, CDIN1, CDRT4, CHRD, CMTM4, CNN1, CPD, DHDDS, DTX2, EIF4G1, FAM13B, FAM81A, FBN1, FGF2, FHIP2B, FHL3, FOXL2, GNB2, GRIK2, GSKIP, HACD2, HBP1, HCN3, HOXA10, HTR2C, MAX, NOLC1, NOVA1, NR4A2, NRXN1, NUFIP2, PAPPA, PCDHA2, PCDHA5, PCDHA7, PDE4B, PEG10, PHLPP1, PROK2, PTBP3, RAB15, RPS6KA3, RTL9, SCAMP1, SESTD1, SETD5, SETX, SLITRK5, SMCR8, SPOCK2, TCF12, TENM1, TMEM255A, TMSB4Y, TNPO2, TRA2B, TRIB2, TRIO, TSHZ3, UNC13D, VAT1, WDR37, WWP1, ZBTB5, ZCCHC17, ZNF559

Column: pone.0079886.s007.xlsx-Upregulated_miRNAs-Unnamed_73
Caption: **Data S7**  List of predicted targets of differentially regulated miRNAs using miRecords and Targetscan software. (XLSX)  Click here for additional data file
Genes (69): ADRB1, AGO3, ANKFY1, ARID4B, ASXL2, ATL2, ATXN7L3, BAZ2B, BTF3L4, CADM1, CEP135, CLCN5, CMTM4, CNBP, CREBZF, DMRT3, ELAVL3, ENY2, ETV6, FCHSD1, FLOT2, FMR1, GAB1, GJA1, GOLGA4, GPR3, HADHB, HBP1, ID2, IKBKB, IL1R1, INHBB, KBTBD8, LHFPL3, LIN9, MARF1, NFIB, NOTCH2, NUP153, OGA, OTUD7B, PAK6, PBX3, PCDHA3, PCDHA6, PI4K2B, PRDM4, PTPN9, RAB33A, RTN2, S100A7A, SEC24C, SH3KBP1, SHOC2, SLC11A1, SLC7A6OS, SMAD1, SOX12, SPOCK2, SRGAP3, SRSF2, STOM, SYBU, TEAD1, TFAP4, TGIF2, TMEM107, TNKS, TTC7B

Column: pone.0079886.s007.xlsx-Upregulated_miRNAs-Unnamed_74
Caption: **Data S7**  List of predicted targets of differentially regulated miRNAs using miRecords and Targetscan software. (XLSX)  Click here for additional data file
Genes (71): ABCB9, ABHD13, ADPGK, AFF4, AGO1, ANKS1A, ARHGEF3, ATXN1, BCL11B, BDNF, BNIP3L, CCND2, CHD7, CIZ1, CLDN12, CSNK1G1, ELOVL4, EPC2, ESRRG, FERMT2, FOXN2, FRMD4A, GABBR2, GIT1, GLUD1, GULP1, HDAC4, HDAC8, HECA, HEMK1, HSPA13, IGDCC4, IGFBP2, JAZF1, KITLG, KTN1, LAMP2, LUC7L3, MAP3K20, MAPK1, MECP2, NXPH1, OGA, OTUD4, PCDHA4, PCDHA7, PDE5A, PGAP1, POMT2, PTPRK, RHO, RIMKLA, RSF1, SERBP1, SHB, SLC25A44, SLC35E4, SPATS2L, SRSF8, TAB2, TENT2, TENT5C, TIMP2, TIMP3, TOB2, TOP1, TRIB2, TSG101, UBE2G1, ZFP91, ZNF395

Column: pone.0079886.s007.xlsx-Upregulated_miRNAs-Unnamed_75
Caption: **Data S7**  List of predicted targets of differentially regulated miRNAs using miRecords and Targetscan software. (XLSX)  Click here for additional data file
Genes (72): ADAM11, ADCY9, AIRIM, BTG3, C5orf63, CABLES2, CAST, CDC37L1, CELF3, CLP1, CNOT6L, CTTNBP2NL, CXCL12, DIO2, DYRK1A, EIF5A2, ELOVL4, ETS1, FAM3A, FBXL5, FGF2, FN1, GABRG2, GAP43, GK, GNB5, GPATCH2L, HEMK1, HIF3A, HMGN3, HTR7, IP6K1, ITGA5, KLF13, MARK1, MSL2, NAPB, NUP188, OGT, PALM2AKAP2, PCDHA5, PCDHA8, PDCD10, PIK3IP1, PIP4K2B, PLPBP, PUM2, RAB40C, RAD23A, RPP25, RUNX1, RYBP, SLC31A1, SLC36A1, SLC6A6, SLC7A14, SLCO3A1, SND1, SOX11, SRSF3, TAF5, TAFA1, TCF7, THRB, TLNRD1, TMEM132D, USP31, USP49, VEZF1, ZBTB18, ZCCHC3, ZDHHC8
